Paper: PMC4092225
Source: Rummagene, which extracts columns of genes from supplementary tables. Genes are given as human symbols even where the study used another organism, and not in the table's order.

Column: 12864_2013_Article_6211.pdf-13-Gene
Genes (30): EGLN3, ASIP, NOXO1, NDUFS2, HTR1D, GHR, MCCC1, MRPL35, KCNF1, CCKAR, SLC16A11, HDAC3, TGM1, ARHGAP25, MTNR1A, TRIM5, PAWR, REV1, OR5D13, CSNK1E, HLCS, RPN1, ATP8B1, ABCA4, DIAPH1, KRT73, ZNF565, CFAP61, UPK3B, NLRP12
